Paper: PMC7614736
Gene lists read by software from the paper's tables and supplementary files (Rummagene). Names were converted to human gene symbols, whatever the organism studied; row order is not kept.

Column: EMS176801.pdf-2-Antigen
Genes (9): AGRP, BCL11B, FOXG1, MAP2, NKX2-1, PAX6, PMCH, POMC, TBR1

Column: EMS176801.pdf-3-Gene
Genes (6): AGRP, EMX1, FOXG1, NKX2-1, POMC, SIM1
